Paper: PMC10783827
Gene lists read by software from the paper's tables and supplementary files (Rummagene). Names were converted to human gene symbols, whatever the organism studied; row order is not kept.

Column: KCBT_24_2285801.nxml--Mutations
Caption: IDH2, indicating that it may be a certain correlation between WT1 expression and FLT3-ITD (**Table 2**)  Median WT1 expression level when whether other genes were positive or notNPM1FLT3-TIDNPM1&FLT3-ITDIDH2DNMT3AFLT3-TKDIDH1ASXL1TET2NRASCEBPAC-kitJAK2RUNX1
Genes (10): ASXL1, CEBPA, DNMT3A, IDH1, IDH2, JAK2, NPM1, NRAS, RUNX1, TET2
